Paper: PMC6907691
Source: Rummagene, which extracts columns of genes from supplementary tables. Genes are given as human symbols even where the study used another organism, and not in the table's order.

Column: NIHMS1543784-supplement-2.xls-Table_1A_DMSO_all_proteins-Unnamed_6
Caption: magnitude of changes in secreted levels between quiescent and senescent cells, are shown in **Tables S1A**
Genes (1033): CDH11, RARRES1, CAVIN1, HSPA8, AK2, RPS18, RO60, KRT19, PSG5, GALNS, CTSK, VTN, MASP1, TFPI, NANS, APP, PCNA, MAN2A1, RPL7A, PLOD3, SERPINF2, CNPY2, PFN1, MAPRE1, PDIA3, PVR, AP2A1, AGRN, CALD1, WDR1, AHSA1, RPS2, EMILIN1, DDB1, CBX3, CTSS, SERPINC1, ERH, GSTP1, HMGA1, FH, GNAI2, MAP1B, ARCN1, MOXD1, C1RL, SRPX, DBNL, NPM1, GLO1, PAMR1, HSPG2, ATP6V1B2, PSMB8, CAPRIN1, EIF3E, HEXA, LTBP1, COL5A3, PCBP2, P4HB, CAND1, AP3B1, PYGL, TAGLN, IFIT3, PGLS, ADD3, TRIM25, PSMA6, USO1, RAP1B, IMPDH2, RPL4, ARPC5, RAB5C, ANXA6, DPP4, NEU1, CAVIN3, CCN2, FMOD, LRPAP1, EZR, EIF6, AKR1A1, LAMA5, ATP6AP2, EIF4G1, HSPD1, CTNNA1, RTCB, RNH1, KHSRP, SRP9, TAGLN2, GANAB, RPL30, HNRNPU, OSBP, UTRN, EIF4B, TIMP2, DNAJC3, ITIH2, FBN2, PTX3, RPS3A, CANT1, TMSB10, API5, KLC1, C4B, PLAT, EIF3L, CTSA, EDA2R, RPL10A, TNC, SPOCK1, FUBP1, NRP1, MMP3, NENF, FABP3, BPNT1, COL5A2, MYO1C, YWHAH, ENG, ATP5F1A, DPYSL2, EML2, MYH9, CPQ, GMFB, KTN1, ETF1, CCT3, LOXL2, DHX9, AFP, CYRIB, PSMB1, SERPINE1, MYH10, ITIH4, COL15A1, RARRES2, PGK1, CTBS, PSMC2, CLTA, GDF15, RRBP1, OLA1, SLIT2, CHMP4B, EIF4A1, RANBP1, CLSTN1, VAPA, DYNC1I2, TCP1, EIF3C, HEBP2, PSMB3, EFEMP2, CSRP1, MMP2, GPC1, STIP1, F10, HSPB1, LTBP2, SUGT1, HARS1, XRCC5, RHOC, HNRNPK, COPG1, TNPO1, CD81, ELAVL1, PPP1R7, PTGS2, ITGB1, ACTN4, NAPA, KRT10, RAB11B, APEX1, PSME2, IDH1, RPS25, STX12, CACYBP, ADH5, SH3BGRL3, GLA, NDRG1, FKBP3, VPS26A, EHD4, EEF1G, NRDC, TOR1B, GSN, CAPN1, IPO7, CTSD, KPNA3, PPP1CB, PPIA, SPTAN1, QSOX1, SULF2, CST3, PTK7, TF, TP53I3, PSMA3, ACTB, A2M, LUM, S100A10, IFI16, THBS2, EPRS1, MAGOHB, RPL28, CCL3L1, LRP1, RPS17, ARPC4, CLU, RAN, CBR1, PRSS23, PROS1, RBBP4, ILF2, FKBP1A, LAP3, HNRNPF, UGGT1, MYOF, SND1, ATP6AP1, TWF2, SFRP1, CXCL8, THBS3, CCT5, P4HA2, RPS21, RAI14, DDX39B, FUCA2, COPB2, H4C1, DNASE2, LOX, KRT1, VASN, FDPS, PSMA1, CNN3, CFB, DNAJB11, TUBA1A, S100A16, EIF5A, VCL, PCMT1, CUL4B, PEBP1, ADAM10, TIMP1, USP14, COPS3, LMAN2, UAP1, GNB1, PSMB2, EXT2, CAPNS1, SERPING1, HSPA5, ANGPTL2, SCRN1, PRNP, PPIB, TBCA, C9, DPP7, MMP14, PDCD6IP, TPM2, ERO1A, SVEP1, MDH2, FAH, CALM1, NUTF2, LTA4H, COPS6, MAPK1, HSPA13, AHNAK, DDX1, ALDH9A1, TNXB, IARS1, CMPK1, PCBP1, SUB1, CALR, SPON2, PFDN2, MFAP2, FASN, LAMTOR2, PDLIM7, IGFBP6, EIF3B, TIMP3, PRDX5, DDT, THY1, EIF2S3, TMOD3, TUBB4B, YWHAZ, COL12A1, LOXL4, RPL19, EEF1D, SNRPD2, ECM1, ACLY, ICAM1, PRDX1, CCT8, RPS19, PAFAH1B1, NID2, AXL, RPL7, VIM, RCN1, CSE1L, PSMD7, PLAU, PSMB6, AKAP12, RECQL, FKBP9, ATIC, GC, PRDX3, LGMN, NBL1, AHSG, DSTN, CALU, TPM3, ARPC2, EIF2S1, ANP32B, NACA, GLRX, SERPINE2, ACTR3, DPP3, ITGA2, TXN, NAMPT, PLEC, UGDH, PLTP, PRCP, NT5E, PEPD, GPI, TNFAIP6, SELENOM, F2, CHID1, PSMD2, MFAP5, HNRNPC, FHL1, ISLR, ACTA2, PGRMC1, PDLIM4, PKM, CORO1C, PARVA, HNRNPA2B1, ASPH, CRIM1, SPARC, GYS1, NAA38, ANXA1, RNASET2, RPS27A, CCDC80, SPTBN1, PLOD1, DKK1, PPP2R1A, COL16A1, ARHGDIA, SIL1, CPPED1, SIRPA, TSN, RPLP1, TXNDC17, COMT, PSMA7, ESM1, HSP90AB1, ACOT7, PRKCSH, PPP1R12A, MSN, RPS16, NPC2, ABHD14B, ENO1, PLBD2, ALDOC, ATP2B4, DPYSL3, ASS1, STMN1, MEGF6, CCT2, CSF3, SH3BGRL, TPD52L2, YBX1, MYLK, XYLT1, STC1, SAR1B, STC2, SERPINB1, ASAH1, PAPPA, EEF2, PLG, RPSA, RBM3, YWHAG, CORO1B, SERPINH1, GREM1, PLIN3, PDLIM5, CD109, PSMD11, RACK1, MYDGF, NUCB2, YWHAE, AP1S1, GPNMB, SDF4, ENO2, DENR, CAPN2, RAB14, LTBP3, HLA-B, ADSS2, LAMC1, SERPINB6, COL6A3, ATP5F1B, SBDS, NUDT5, TXNDC12, COL5A1, RPL13, HNRNPL, KPNB1, SSB, SNRPE, PGM1, RPL23A, IGF2, HYOU1, RBMX, FLNC, ERAP1, PXDN, PGM2, PGD, GAPDH, TPI1, FBN1, MMP1, CLEC3B, HNRNPA3, GDI2, CAPG, LIPA, COL6A2, FN1, CXCL5, GLB1, MYO1B, CMBL, RECK, TLN1, WARS1, UCHL1, DCN, SSC5D, PDIA4, LMNB2, RUVBL1, TMSB4X, PSMB4, CD248, EXT1, AARS1, MPRIP, CSTB, SULF1, CAPZA2, HINT1, SRM, LAMB1, MFGE8, PSMD1, DAG1, SF3B3, ERP29, KRT7, LAMA4, MRC2, UBE2V1, IL11, SYNCRIP, HNRNPH1, CLTC, MTPN, BGN, LOXL1, COL11A1, LGALS3, DYNLRB1, FST, RAD23B, RUVBL2, RNASE4, WNT5B, H2AJ, FKBP10, XRN2, C11orf68, GNS, SMPD1, APLP2, HSPA2, NIBAN2, ANPEP, DYNLL1, EEF1A1, PSAT1, GNPTG, DKK3, ESYT1, CTSB, PSMD5, NPEPPS, FBLN1, SRSF1, PRDX6, NME1, SDC4, SUMF2, NME2, EHD2, EFEMP1, RARS1, RPS5, CZIB, CAPZA1, PSMB7, CCT6A, CPXM2, MAN2B2, OTUB1, COL18A1, PITPNB, PLOD2, CPE, PRELP, CNN2, MAMDC2, CNBP, SEC23A, PFKL, RTRAF, HSPE1, CTHRC1, APOH, GMPR2, HSP90B1, MANF, L1CAM, GLOD4, GLUD1, CRABP2, ANXA2, FUS, HK1, DDAH1, XPO1, TALDO1, MIF, CFL2, DNAJB1, KIF5B, ACO1, CTTN, IL6ST, IPO5, ZYX, ADAM9, ATP1A1, EIF2S2, GFUS, NAGK, ARHGAP1, PTMA, BAG2, GNG12, RPLP0, EEA1, ATP6V1A, CNDP2, NSFL1C, COL7A1, GBE1, PA2G4, GSR, BMP1, NNMT, FGF2, COPE, PALM2AKAP2, CAST, CDH2, ARF4, ITIH5, NAP1L1, COPA, EHD1, CDH13, HMGB1, COTL1, TXNRD1, HLA-C, C1R, LTBP4, TGFB1, ATOX1, CXCL2, FKBP4, CNN1, CAP1, MMP19, VEGFC, LMNB1, TPM1, ADIRF, GSTO1, RBP4, RPL17, TLN2, TGFBI, CSF1, CEMIP, B4GALT4, BANF1, FUCA1, YWHAQ, ERP44, GOT1, CFL1, UCHL3, TXNDC5, CAPZB, STAT1, HDGF, C3, SRI, HNRNPD, RTN4, FAT1, EEF1B2, FLT1, ANXA5, SRPX2, TFG, VARS1, LAMA2, LASP1, PLS3, TRIM28, HLA-A, INHBA, CLIC4, RPS14, CXCL10, TPP1, PTPRK, ALDOA, IGFBP7, TFPI2, SEC31A, PSMA4, RAB7A, COL6A1, P3H1, ADM, ENPP2, TMPO, VCP, NEDD8, QPRT, HSPA9, CCN1, CKB, MVP, COL3A1, ITIH3, CLEC11A, CD63, MYL6, H1-4, PSMA5, PDXK, CRTAP, RPS3, COLEC12, SEC24D, RPS8, SRSF2, ITGBL1, DCTN2, PTMS, PYCARD, PODN, LMCD1, ACTN1, TGM2, RSU1, RPL12, RBM8A, TPT1, TNFRSF11B, MT1X, CYB5R3, DDX17, PYGB, TUBB6, PRMT1, NES, MTHFD1, MYL12A, HNRNPA1, C1S, MARCKS, HEBP1, IFIT2, GAA, CDC37, RPS4X, CTSC, NUDC, GFPT1, NARS1, ARF1, CUTA, TKT, NID1, CD44, COL4A2, FSTL1, RPN2, DARS1, PPP2CA, NUCLEOLIN, DAZAP1, FSCN1, SNX1, VAT1, CTSZ, YWHAB, MAP4, CSRP2, RPS26, MXRA8, TNFRSF12A, RPS12, IGF2R, ST13, TUBB, XRCC6, LAMP1, SOD1, HSPA4, DYNC1H1, SWAP70, CSPG4, GRN, COL4A1, MYL9, VCAN, IMPA1, RAC1, GSS, NECTIN2, SET, CTSL, AP2M1, IGFBP3, NAXE, RPS28, ARPC3, CCT7, GSTM3, COL1A2, GBP1, SEC13, CXCL12, PCOLCE, LDHB, FBLN5, SCPEP1, IGFBP4, PSMB5, CNOT12, DCTN1, PDGFRL, G3BP1, RPL5, PSMA2, CD59, CCL7, CANX, MXRA5, PHPT1, SERPINB2, GALNT5, ACTG1, LAMA1, MINPP1, HSPH1, ILF3, AHCY, BAX, ETHE1, ALDH1A1, PRDX2, IQGAP1, GYG1, LMNA, TARS1, CCT4, PABPC1, PFN2, PTGES3, TFRC, MAN2B1, AKR1B1, EIF3F, CD99, DPYD, APOD, APOE, RAB1B, H1-5, GALNT2, NUCB1, LAMB2, IGFBP5, S100A11, H2BC21, TXNL1, S100A6, LMAN1, PLD3, COMP, BASP1, FHL2, AP2B1, LGALS1, FLNB, RPL11, CLIC1, DBI, SEMA7A, CXCL1, EIF3A, ADPRS, PARK7, CCL2, PTGR1, IL6, ALCAM, GM2A, AP1B1, PSME1, MDH1, MAN1A1, G6PD, PSAP, BSG, MDK, HEXB, GBA1, BCAP31, GDI1, UGP2, PLXNB2, RGMB, COPB1, PPA1, RPS9, SOD3, APOA1, B2M, PDIA6, USP5, CKAP4, RPL3, FKBP7, PDCD5, RPL18, TPM4, PTBP1, LDHA, GLG1, GOLM1, ARPC1B, IFIT1, SKP1, METRNL, ITIH1, FAM3C, PTPN11, IGFBP2, CPZ, MME, OLFML3, PROCR, PEA15, RHOA, S100A4, WNT5A, PGAM1, CXCL6, FLNA, CTNNB1, POSTN, PRKAR1A, HTRA1, P4HA1, SAFB, HSPA1A, H3C15, MANBA, VPS35, SDCBP, RNPEP, COPS4, GRHPR, PALLD, CARS1, ACTR1A, HSP90AA1, LGALS3BP, PAM, CFH, RPLP2, SERPINF1, REXO2, PAICS, CDC42, COL1A1, STRAP, FAM114A1, UBA1, ARSA, RCN3, GOT2, UBE2L3, ACTR2, AEBP1, ESD, ANGPTL4, CHST14, TWSG1, FBLN2, HPRT1, GAS6, CTSF, MGAT1, MACF1, THBS1, FAP, OAF, SEMA5A, UBE2N, PLA2G15, MX1, FERMT2, SQSTM1, TWF1, PSMD3, ATRN, SFPQ, PSMB9

Column: NIHMS1543784-supplement-2.xls-Table_1B_significant_changeDMSO-Unnamed_6
Caption: magnitude of changes in secreted levels between quiescent and senescent cells, are shown in **Tables S1A**
Genes (340): PDLIM7, PSMA5, VCL, TMSB4X, RPLP2, NUCLEOLIN, TUBA1A, GSN, IGF2, RPS9, B2M, EMILIN1, PDIA6, AHCY, ANPEP, H4C1, CNBP, ACTR3, MAMDC2, S100A11, MYH9, RPL12, LGALS3BP, PARK7, S100A6, STC2, LUM, RPS3, CORO1C, ALDOA, COL12A1, FBLN1, COL1A2, HSPG2, HSP90B1, CLTC, TIMP2, SERPINF1, AGRN, SDF4, CDC42, RPS8, SH3BGRL, CFH, LDHB, GBP1, CCDC80, HNRNPD, HNRNPC, RPS28, GALNT2, HNRNPK, GDF15, NID2, BGN, GPC1, TGFBI, TXNRD1, SEMA7A, FST, VCP, TNC, TAGLN, PAM, VASN, UGP2, CST3, PLEC, FLNC, TLN1, H2AJ, CRABP2, GC, GLO1, SOD3, LTBP1, PRDX2, HTRA1, GLRX, ARPC4, GAPDH, BASP1, LGALS1, PFN1, SVEP1, LOX, TUBB4B, GNS, GM2A, COL1A1, THBS1, DPYSL2, S100A4, LAMA4, CLIC1, RARRES2, PTX3, STAT1, COL6A3, C1R, PLOD1, GPI, FBN1, FUCA2, MSN, NUCB2, PABPC1, CXCL8, EEF1D, CAVIN1, CD81, MYDGF, CLIC4, YWHAE, RRBP1, FSTL1, PRDX6, RPSA, LTA4H, PCNA, ARHGDIA, COL4A2, PEBP1, PCBP1, RPS12, PLIN3, CKAP4, HSPA5, WARS1, CXCL1, HEXB, DKK1, LAMB2, LOXL2, QSOX1, TALDO1, FHL1, CALU, CTSC, RECK, MMP1, PPIB, CTSB, PPIA, SOD1, SDC4, TAGLN2, PAPPA, MMP3, ITIH5, ARPC1B, THY1, CD248, CFL1, CD59, EEF2, SYNCRIP, IGFBP6, COL6A2, EEF1A1, P4HA1, CLSTN1, FLNA, P4HB, MYL9, LAMA2, ACTN1, NUCB1, TUBB, ARPC2, COL5A1, ANXA1, AEBP1, NAMPT, PLS3, HSPB1, PDIA4, GDI2, MRC2, XRCC5, COL15A1, SEMA5A, COL5A2, SFRP1, TPM4, PRKCSH, FKBP10, CTSZ, IGFBP2, ALDH1A1, C3, IGFBP3, IL6, UBE2N, ANXA5, PSMA2, PYGL, ENPP2, EFEMP2, PGM1, WDR1, CTHRC1, SERPINE2, EHD2, MYL12A, ATP6AP2, AKR1B1, MMP2, MDH1, H3C15, DKK3, HSPA4, IQGAP1, A2M, PLAU, LASP1, NBL1, YWHAB, ZYX, MFGE8, UCHL1, THBS2, ACTN4, LMNA, CSRP1, C1S, PRDX1, PROCR, RCN3, SERPING1, TXNDC17, PSMA7, RNASE4, SERPINH1, RGMB, LAMC1, APOD, HSP90AA1, NIBAN2, IGFBP5, MASP1, NID1, TIMP1, NPEPPS, CALD1, RAD23B, STC1, FSCN1, PSG5, SERPINB2, GSTP1, TFPI2, TXN, COL3A1, PTK7, RPLP1, AHNAK, DAG1, UBE2V1, PSAP, PRSS23, GSTO1, NME2, YWHAZ, EFEMP1, TPI1, MYL6, UBA1, ADAM9, VIM, LGALS3, PSMA4, MDH2, COL18A1, LAMB1, SERPINE1, CD44, IGFBP4, DSTN, FN1, RCN1, ENO1, SH3BGRL3, TKT, PLOD3, EEF1B2, ADH5, CALR, PKM, FBLN5, PGK1, COL6A1, RPLP0, MXRA5, HSPA8, CLEC3B, HSP90AB1, EZR, ITGB1, TPM3, SPARC, SERPINB6, MAP4, ISLR, ANXA2, VAT1, ECM1, AFP, DCN, RPL10A, TFPI, APP, PSME1, PCOLCE, PXDN, HNRNPA1, NPM1, IGFBP7, PDIA3, GANAB, AHSG, CLU, RNH1, YWHAH, ADAM10, CNN2, LDHA, PGAM1, TNFRSF11B, EEF1G, MOXD1, YWHAQ, SPOCK1, ILF2, SFPQ, PAMR1, FBLN2, LOXL1, HSPA13, TXNDC5

Column: NIHMS1543784-supplement-4.xlsx-Sheet1-Human
Caption: See **Table S3**
Genes (17): SERPINA3, TMSB4X, PLAU, SERPINE1, SERPINB2, A2M, SERPINF2, SERPINF1, CALU, THBS1, TFPI, TIMP1, SERPINE2, FLNA, PLAUR, THBS2, ITGB1
